Paper: PMC6774828
Source: Rummagene, which extracts columns of genes from supplementary tables. Genes are given as human symbols even where the study used another organism, and not in the table's order.

Column: v1.xml-Table_1-Gene
Genes (26): ACKR1 APOL1 C2 C3 C4A C5 C6 C7 C9 CFD CFH CFI CFP CIB1 DBR1 FUT2 IRF3 IRF7 IRF9 TBK1 TICAM1 TLR3 TMC6 TMC8 TRAF3 UNC93B1
